Paper: PMC9816401
Gene lists read by software from the paper's tables and supplementary files (Rummagene). Names were converted to human gene symbols, whatever the organism studied; row order is not kept.

Column: fneur-13-1074857.nxml--Unnamed_0
Caption: Summary data are shown in Figure 1 and **Table 3**  Comparison of serological indicators in migraine patients with different MTHFR genotypes (Mean ± SD)FerritinIL-2IL-4IL-6IL-10TNF-αTNF-γIL-17A
Genes (5): IL17A, IL2, IL10, IL4, IL6
